Paper: PMC11870730
Gene lists read by software from the paper's tables and supplementary files (Rummagene). Names were converted to human gene symbols, whatever the organism studied; row order is not kept.

Column: jci-135-173649-s157.xlsx-Figure_S5-Unnamed_1
Genes (26): BCL6, CCR7, CD3E, CIITA, CXCL16, DOCK9, FOXJ1, GBP5, HERC6, IFI44, IFIT1, IFIT3, IFNAR1, IKZF2, IL36R, IRF7, IRF8, MAPK8, NLRC5, PTGS2, RELB, RIGI, RRAD, STING1, TBK1, TNFSF10
